Paper: PMC8125864
Source: Rummagene, which extracts columns of genes from supplementary tables. Genes are given as human symbols even where the study used another organism, and not in the table's order.

Column: ijms-22-04995.nxml--Target
Caption: and arrhythmias that occur following an MI are discussed in the following section and **Table 1**  microRNAs involved in cardiac remodelingRUNX1KBTBD7KLF4PTGS2IRAK1CEACAM1Cav3SRYTRPM6SOX9PTENSPRY3DHCR2SOCS1
Genes (10): KLF4, SPRY3, SOCS1, RUNX1, SOX9, SRY, KBTBD7, PTGS2, TRPM6, PTEN
